Paper: PMC12274425
Gene lists read by software from the paper's tables and supplementary files (Rummagene). Names were converted to human gene symbols, whatever the organism studied; row order is not kept.

Column: 41467_2025_60898_MOESM7_ESM.xlsx-Figure_S4c-Unnamed_0
Genes (948): ABL1 ABL2 ACE ACE2 ACKR1 ACKR3 ACKR4 ACTA2 ACTG2 ACVR1 ACVR1B ACVR2A ACVRL1 ADGRA2 ADGRA3 ADGRB2 ADGRB3 ADGRD1 ADGRE1 ADGRE2 ADGRE5 ADGRF1 ADGRF3 ADGRF4 ADGRF5 ADGRG1 ADGRG2 ADGRG3 ADGRG5 ADGRG6 ADGRL1 ADGRL2 ADGRL4 ADGRV1 ADIPOQ ADIRF ADM2 ADORA2A AGR2 AHI1 AHR AKT1 ALCAM ANGPT1 ANGPT2 ANGPT4 ANGPTL1 ANXA1 ANXA2 ANXA4 APOA1 APOB APOD APP AQP3 AR AREG ARF1 ARG1 ARHGDIB ARTN ATF3 ATG10 ATG12 ATG5 ATM ATR AXL AZGP1 AZU1 B2M B3GNT7 BAG3 BATF3 BAX BBLN BCL2 BCL2L1 BECN1 BEST1 BGN BID BIRC5 BMP1 BMP2 BMP3 BMP4 BMP5 BMP6 BMP7 BMPR1A BMPR2 BMX BRCA1 BST1 BST2 BTG1 BTK C11orf96 C1QA C1QB C1QC C5AR2 CALB1 CALD1 CALM1 CALM2 CALM3 CAMP CASP3 CASP8 CASR CAV1 CCL11 CCL13 CCL15 CCL18 CCL19 CCL2 CCL20 CCL21 CCL23 CCL26 CCL28 CCL3 CCL3L3 CCL4 CCL4L2 CCL5 CCL7 CCL8 CCND1 CCR1 CCR10 CCR2 CCR5 CCR7 CCRL2 CD14 CD163 CD164 CD19 CD2 CD209 CD24 CD27 CD274 CD276 CD28 CD300A CD33 CD34 CD36 CD37 CD38 CD3D CD3E CD3G CD4 CD40 CD40LG CD44 CD47 CD48 CD52 CD53 CD55 CD58 CD59 CD5L CD63 CD68 CD69 CD70 CD74 CD79A CD80 CD81 CD83 CD84 CD86 CD8A CD8B CD9 CDH1 CDH11 CDH5 CDKN1A CDKN3 CEACAM1 CEACAM6 CELSR1 CELSR2 CENPF CFD CFLAR CHEK1 CHEK2 CHGA CHI3L1 CIDEA CIITA CLCF1 CLDN4 CLEC10A CLEC12A CLEC14A CLEC1A CLEC2B CLEC2D CLEC4A CLEC4D CLEC4E CLEC5A CLEC7A CLOCK CLU CMKLR1 CNTFR COL11A1 COL12A1 COL14A1 COL15A1 COL16A1 COL17A1 COL18A1 COL1A1 COL1A2 COL21A1 COL27A1 COL3A1 COL4A1 COL4A2 COL4A5 COL5A1 COL5A2 COL5A3 COL6A1 COL6A2 COL6A3 COL8A1 COL9A1 COL9A2 COL9A3 COTL1 CPA3 CPB1 CRIP1 CRP CRYAB CSF1 CSF1R CSF2 CSF2RA CSF2RB CSF3 CSF3R CSHL1 CSK CST7 CTLA4 CTNNB1 CTSG CTSW CUZD1 CX3CL1 CX3CR1 CXCL1 CXCL10 CXCL12 CXCL14 CXCL16 CXCL17 CXCL2 CXCL3 CXCL5 CXCL6 CXCL8 CXCL9 CXCR1 CXCR2 CXCR3 CXCR4 CXCR5 CXCR6 CYP19A1 CYP1B1 CYSTM1 DCN DDC DDIT3 DDR1 DDR2 DHRS2 DLL1 DMBT1 DNMT1 DNMT3A DNTT DPP4 DST DUSP1 DUSP2 DUSP4 DUSP5 DUSP6 EFNA1 EFNA4 EFNA5 EFNB1 EFNB2 EFNB3 EGF EGFR EIF5A ELANE EMP3 ENG ENTPD1 EOMES EPCAM EPHA2 EPHA3 EPHA4 EPHA7 EPHB2 EPHB3 EPHB4 EPHB6 EPOR ERBB2 ERBB3 ESAM ESR1 ETS1 ETV4 ETV5 EZH2 EZR FABP4 FABP5 FAS FASLG FASN FCER1G FCGBP FCGR3A FCRLA FES FFAR2 FFAR3 FFAR4 FGF1 FGF12 FGF13 FGF18 FGF2 FGF7 FGF9 FGFR1 FGFR2 FGFR3 FGG FGR FKBP11 FLT1 FLT3LG FN1 FOS FOXF1 FOXP3 FPR1 FYB1 FYN FZD1 FZD3 FZD4 FZD5 FZD6 FZD7 FZD8 G6PC2 G6PD GADD45B GAS6 GATA3 GC GCG GDF10 GDF15 GDF3 GDF6 GDF9 GDNF GLUD1 GLUL GNLY GPBAR1 GPER1 GPNMB GPR183 GPX1 GPX3 GSN GSTP1 GZMA GZMB GZMH GZMK H2AZ1 H4C3 HAVCR2 HBA1 HBB HCAR2 HCAR3 HCK HCST HDAC1 HDAC11 HDAC3 HDAC4 HDAC5 HGF HIF1A HILPDA HLA-A HLA-B HLA-C HLA-DPA1 HLA-DPB1 HLA-DQA1 HLA-DQB1 HLA-DRA HLA-DRB1 HLA-DRB5 HLA-E HMGB2 HMGN2 HPGDS HSD17B2 HSD3B2 HSP90AA1 HSP90AB1 HSP90B1 HSPA1A HSPA1B HSPB1 HTT IAPP ICAM1 ICAM2 ICAM3 ICOS ICOSLG IDO1 IER3 IFI27 IFIH1 IFIT1 IFITM1 IFITM3 IFNA1 IFNAR1 IFNAR2 IFNB1 IFNG IFNGR1 IFNGR2 IFNL2 IFNL3 IGF1 IGF1R IGF2 IGF2R IGFBP3 IGFBP5 IGFBP6 IGFBP7 IL10 IL10RA IL10RB IL11 IL11RA IL12A IL12B IL12RB1 IL12RB2 IL13RA1 IL15 IL15RA IL16 IL17A IL17B IL17D IL17RA IL17RB IL17RE IL18 IL18R1 IL1A IL1B IL1R1 IL1R2 IL1RAP IL1RN IL2 IL20 IL20RA IL22RA1 IL23A IL24 IL27RA IL2RA IL2RB IL2RG IL32 IL33 IL33R IL34 IL36G IL3RA IL4R IL6 IL6R IL6ST IL7 IL7R INHA INHBA INHBB INS INSR IRF3 IRF4 ITGA1 ITGA2 ITGA3 ITGA5 ITGA6 ITGA9 ITGAE ITGAL ITGAM ITGAV ITGAX ITGB1 ITGB2 ITGB4 ITGB5 ITGB6 ITGB8 ITK ITM2A JAG1 JAK1 JAK2 JCHAIN JUN JUNB KDR KIT KITLG KLF2 KLK3 KLRB1 KLRK1 KRAS KRT1 KRT10 KRT13 KRT14 KRT15 KRT16 KRT17 KRT18 KRT19 KRT20 KRT23 KRT24 KRT4 KRT5 KRT6A KRT6B KRT6C KRT7 KRT8 KRT80 KRT86 LAG3 LAIR1 LAMP2 LAMP3 LCN2 LDLR LEFTY1 LEFTY2 LEP LGALS1 LGALS3 LGALS3BP LGALS9 LIF LIFR LMNA LMTK1 LPAR5 LTB LTBR LTF LUM LY6D LY75 LYN LYZ MAF MAML2 MAP1LC3B MAPK13 MAPK14 MARCO MECOM MERTK MET MGP MIF MKI67 MMP1 MMP10 MMP12 MMP14 MMP16 MMP19 MMP2 MMP3 MMP7 MMP8 MMP9 MPO MRC1 MRC2 MS4A1 MS4A4A MSMB MST1R MT1X MT2A MTOR MX1 MXRA8 MYC MYH11 MYL9 MZB1 MZT2A NANOG NCR1 NDRG1 NFKB1 NFKBIA NGFR NKG7 NLRC4 NLRC5 NLRP1 NLRP2 NLRP3 NOD2 NOSIP NOTCH1 NOTCH2 NOTCH3 NPPB NPPC NPR1 NPR2 NPR3 NR1H2 NR1H3 NR1H4 NR3C1 NRG1 NRG4 NRIP3 NRXN1 NRXN3 NTRK2 OAS1 OAS2 OAS3 OASL OLFM4 OLR1 OSM OSMR OXER1 OXGR1 P2RX5 P2RY12 PARP1 PCNA PDCD1 PDCD1LG2 PDGFA PDGFB PDGFC PDGFD PDGFRA PDGFRB PECAM1 PF4 PGF PGR PHLDA2 PIGR PLA2R1 PLAC8 PNOC POU5F1 PPARA PPARD PPARG PPBP PRF1 PROK2 PROKR1 PRSS2 PSAP PSCA PTGDR2 PTGDS PTGES PTGES2 PTGES3 PTGIS PTGS1 PTGS2 PTHLH PTK2 PTK6 PTPRC PTPRCAP PTTG1 QRFPR RAC1 RAC2 RAD51 RAMP1 RAMP2 RAMP3 RARA RARB RARG RARRES1 RARRES2 RB1 RBPJ REG1A RELA RELT RGCC RGS1 RGS2 RGS5 RIGI RNF43 ROR1 RORA RPL21 RPL22 RPL32 RPL34 RPL37 RPS4Y1 RSPO1 RSPO2 RSPO3 RUNX3 RXRA RXRB RYK S100A10 S100A2 S100A4 S100A6 S100A8 S100A9 S100B S100P SAA1 SAA2 SAT1 SCG5 SCGB3A1 SEC23A SEC61G SELENOP SELL SELPLG SERPINA1 SERPINA3 SERPINB5 SERPINH1 SFN SIGIRR SLC2A1 SLC2A4 SLC40A1 SLPI SMAD2 SMAD3 SMAD4 SMARCB1 SMO SNAI1 SNAI2 SOD1 SOD2 SOSTDC1 SOX2 SOX4 SOX9 SPARCL1 SPINK1 SPOCK2 SPP1 SPRY2 SPRY4 SQSTM1 SRC SREBF1 SRGN SST ST6GAL1 ST6GALNAC3 STAT1 STAT3 STAT4 STAT5A STAT5B STAT6 STMN1 SUCNR1 SYK TACSTD2 TAGLN TAP1 TAP2 TBX21 TCL1A TEK TFEB TGFB1 TGFB2 TGFB3 TGFBR1 TGFBR2 THBS1 THBS2 TIE1 TIGIT TIMP1 TLR1 TLR2 TLR3 TLR4 TLR5 TLR7 TLR8 TM4SF1 TNF TNFAIP6 TNFRSF10A TNFRSF10B TNFRSF10D TNFRSF11A TNFRSF11B TNFRSF12A TNFRSF13B TNFRSF14 TNFRSF17 TNFRSF18 TNFRSF19 TNFRSF1A TNFRSF1B TNFRSF21 TNFRSF4 TNFRSF9 TNFSF10 TNFSF12 TNFSF13B TNFSF14 TNFSF15 TNFSF18 TNFSF4 TNFSF8 TNFSF9 TOP2A TOX TP53 TPM1 TPM2 TPSAB1 TPSB2 TSC22D1 TSHZ2 TSLP TTR TUBB TUBB4B TWIST1 TWIST2 TXK TYK2 TYMS TYROBP UBE2C UCP1 UPK3A VCAM1 VCAN VEGFA VEGFB VEGFC VEGFD VHL VIM VPREB3 VSIR VTN VWF WIF1 WNT10B WNT11 WNT2 WNT2B WNT3 WNT5A WNT5B WNT7A WNT7B WNT9A XBP1 XCL1 XCL2 YBX3 YES1 ZFP36
